Source: Rummagene, which extracts columns of genes from supplementary tables. Genes are given as human symbols even where the study used another organism, and not in the table's order.

Genes (16): AKAP9, ANK2, CACNA1C, CALM1, CALM2, CALM3, CAV3, KCNE1, KCNE2, KCNH2, KCNJ2, KCNJ5, KCNQ1, SCN4B, SCN5A, SNTA1
Column: v1.xml-Table_1-Historical_conventiona

Genes (9): AKAP9, ANK2, CACNA1C, CAV3, KCNE1, KCNE2, KCNJ5, SCN4B, SNTA1
Column: v1.xml-Table_2-Gene; v1.xml-Table_3-Gene

Paper: PMC6590899
